Paper: PMC4486840
Source: Rummagene, which extracts columns of genes from supplementary tables. Genes are given as human symbols even where the study used another organism, and not in the table's order.

Column: Table2.XLSX-Sheet1-Unnamed_1
Caption: commonly coexpressed genes. However, MCTP1 and RXRG have 13 commonly coexpressed genes (Supplementary Table **2**)  Click here for additional data file
Genes (13): CSGALNACT1 F13A1 PMP22 KCNJ2 CCNA1 SNCA PDE4B PKIA TNFAIP6 MEF2C NRN1 BCHE HEY1

Column: Table10.XLSX-Sheet1-Unnamed_8
Caption: and TNR share 797 commonly coexpressed genes (Supplementary Table 5). This shows enrichment for **10**  Click here for additional data file
Genes (117): CHST5 SLC6A4 OR1D2 HS3ST2 CHST1 RYR3 TAAR2 ATP1B2 CYP1A1 MC5R OR7C1 MC2R KCNJ3 GPR35 IL12B CAMK2B ADRA2A CHST8 ADCY1 TACR3 TNF AMPH CCR4 TLR6 HCRTR2 OR2B2 GJB3 OR2H2 CCR8 AGTR2 CNR2 KCNAB3 P2RY4 CHRM5 HTR2A HTR6 MAPK10 CYP2C19 GPR88 CXCL9 OPRK1 CCR9 GRPR IFNA6 IFNA16 TDO2 SULT4A1 IFNA14 CYP26A1 NPY5R VN1R1 OR2S2 HRH4 NDST3 ADORA1 SULT1B1 CYP4A22 OR10H1 OR7E24 OR1F1 PRKCQ FMO2 GPR15 MC3R GNAO1 CXCL10 CMKLR1 IFNA10 HTR1F GPR75 CYP2C9 RRH IFNA17 AKR1D1 GPR32 OR7A17 CYP2C18 CYP2A7 BDKRB1 OR10H3 IFNA5 GJD2 ADGRV1 RGS7 OR2W1 SLC6A1 CHRM2 CD80 NOS1 NPY2R KCNB1 OR2C1 CYP17A1 GNRHR ADORA3 GPR12 NDST4 CCKBR CASQ1 HTR2C CYP11B1 OR2F2 SULT2B1 CYP2B6 OR2B6 OR3A2 CYP7B1 MAS1 IFNA4 CYP4F3 IFNA7 OR5I1 GNG3 CCR3 CYSLTR2 CYP11A1 NMBR

Column: Table10.XLSX-Sheet1-Unnamed_10
Caption: and TNR share 797 commonly coexpressed genes (Supplementary Table 5). This shows enrichment for **10**  Click here for additional data file
Genes (115): HTR6 CYP11A1 NDST4 GPR12 CCR3 OR2B6 GPR15 BDKRB1 VN1R1 CD80 CHST5 CAMK2B CYP2A7 OPRK1 CYP11B1 NMBR CHST1 CYP26A1 GNG3 OR2C1 CXCL10 GPR88 SULT2B1 MC3R NPY5R ATP1B2 TAAR2 CHRM5 NOS1 IFNA4 PRKCQ KCNJ3 HTR2A OR7C1 GPR35 RYR3 OR1D2 CHST8 AKR1D1 CYSLTR2 CXCL9 ADRA2A SULT1B1 IFNA6 IFNA14 GJD2 P2RY4 FMO2 GPR32 IFNA5 MC2R NPY2R CCR9 CYP2C19 CCR4 CYP4A22 RGS7 ADORA1 IFNA17 CCR8 OR5I1 HRH4 CYP7B1 ADCY1 CNR2 CYP2C9 TACR3 SLC6A1 HTR2C IFNA10 SLC6A4 TDO2 HCRTR2 IFNA7 GRPR CYP2B6 CYP1A1 CCKBR OR10H3 GNRHR CMKLR1 RRH MC5R NDST3 GJB3 KCNAB3 GPR75 ADGRV1 IL12B AMPH KCNB1 HS3ST2 OR10H1 TNF CASQ1 AGTR2 GNAO1 OR3A2 OR2F2 MAS1 MAPK10 CYP4F3 SULT4A1 OR2H2 OR7A17 OR2W1 OR1F1 OR7E24 IFNA16 CHRM2 TLR6 CYP2C18 OR2B2 CYP17A1 TMIGD3

Column: Table7.XLSX-Sheet1-Unnamed_9
Caption: RXRG and TNR share **7**  Click here for additional data file
Genes (670): IFNA17 KRT2 HS3ST2 SLC12A5 CD1A CYP2C18 PSG9 DLGAP2 CILP SEMA7A KCNV2 TNNT3 SLC10A1 COLEC10 CHRNA9 NR0B2 ADCYAP1 KIR3DL2 CRTAC1 MLANA TUBB4A MPZ CLUL1 RGSL1 NPY5R NTRK3 MLXIPL HTR6 RIMS2 ODAM AP3B2 SV2C SCNN1G CYLC2 SLCO1C1 ADTRP GAST POU4F1 TMEM40 TRPM3 GAP43 STMN4 SCN10A KRT85 NCAM2 CYP26A1 TP53TG5 MAL CA4 IFNA6 SOD3 CHRNE SLC1A2 CYP2C9 SEMA3G GRIA4 IL1RAPL1 IGFALS RUNDC3A SCNN1D SLC17A6 DPEP1 KCNC3 PRKACG NR1H4 LRRN3 CLDN10 ADGRV1 RXRG CER1 HCRTR2 FXYD7 PNLIP NPPB GPR12 ADAM18 BMP15 DIO1 DISC1 CYP11A1 LCN1 NMBR BEAN1 PCDHB1 GRPR ATP4A CHRNB4 REG3A ACSBG2 PDE11A GLRA1 OLIG2 C8B IL1RAPL2 FRAS1 TBX6 MC2R EPYC SLC7A9 TP63 MYBPC1 ATP1A2 NRXN1 CD177 ATP1B4 TRPA1 TACR3 DEFA4 MYO1A PSG6 SLC28A1 ADCY1 NR0B1 LUZP2 PSG4 CMA1 FOXI1 COL11A2 VEGFD CXCL9 IL36G ENTPD3 ATP4B CASQ1 GABRR1 KCNIP2 ADAM23 SH3TC2 ACSBG1 ALOX15B SLC6A16 PGLYRP4 INSL4 OR3A2 ANK2 SEBOX SLC6A4 IFNA10 SLC17A3 TNR SERPINF2 IFNG INHA NYX PLPPR1 TRPC6 HTR2C RBMY1J CPB2 HEPH CDH8 CARTPT TGM3 SYCP1 ALX3 ARSL MAP2 CHRNA10 ART4 SYT5 TAS2R4 SPAG6 ATP10B USH1C ATP1B2 SERPINI2 MCF2 CYP4F3 APCS MAB21L1 CRYM BMP3 EGFL6 GDF10 DCX CNMD AQP8 TM4SF5 SCGB1A1 MTTP SLC4A4 IFNA14 GRIN2B GP5 KIAA1549L ASB12 PAX3 BPIFA1 SLCO1A2 CA1 BMP10 OR7C1 PDE1C TMPRSS15 GC RPGRIP1 FGB SPTBN5 SPTA1 RET CNGB3 PIK3C2G SLC6A13 MYH7 AGTR2 OR2B6 TECTA CYP4A22 GABRA2 CRHR2 IL36A PROZ REG1B MT3 GP2 ICAM5 CHST1 NME5 PHOX2B PLA2G2F PRAMEF12 MADCAM1 GCNT4 LY6G6D ADORA1 ERBB4 SMIM2 NODAL TG CUBN CXCL10 CHGA OR7E24 HTR2A ART3 GABRQ NPY2R MIP DEFA5 FMO2 PPEF1 IFNA5 PNOC RIC3 INSL5 SERPINA4 TMEM35A CPA2 NOS1 PMP2 GRM6 DEFB126 ZNF536 MOS MMP8 CELA2B PPP2R2B UPK1B CTNND2 STXBP5L GNAT3 ADAM20 SYP TAAR2 SOX21 CD160 KCNJ3 MC3R ATP12A SYNDIG1 CYP17A1 OR1D2 PIGR IL13 MYL1 EPHA5 PDE6A CHRM2 ATRNL1 FASLG SH3GL3 KCNC1 SFRP4 RNF186 FCN2 NPPA PZP SLC17A4 PTPRZ1 PTH1R GJD2 AOC2 PSG2 CNNM1 GAPDHS MIA2 STUM MYL2 SLC1A7 TCP11 LPAR3 GML GABRA5 CD226 SYNGR4 TMPRSS5 ACKR5 ASIC3 GAD2 KCNK10 SLC39A2 KCNJ16 MS4A12 NEUROD6 MOBP HOXA6 FKBP6 MAPK10 PRKN GNRH2 PPY PI15 SYT13 TSHB OR2B2 SH2D3C PRMT8 F9 TULP2 TYR RS1 FLRT1 ITIH2 CHST8 SPAM1 FGF4 LHB RGS7 NDST3 ACTN3 CNTN1 CYP2A7 CYP11B1 GPR75 CA5A GRM3 KLK5 MEP1B CLDN14 MPP3 GNRHR IL12B MEFV TAS2R16 SIRPG ZNF287 NEUROD2 CHRM5 CAPN9 CNGA1 DOC2A MMP26 A4GNT RPH3A NPAP1 SLITRK3 LRTM1 IFNA4 CTRB2 CAMKV CPN1 CRYGC CHIA TEX15 TMPRSS11E KCNA1 CNR2 RASL10A OR2F2 GNG3 ROS1 PAX1 HRG FRMPD1 SAG KCNS1 SLC34A2 PRL CALCB CALB1 PLAC1 CADPS CPB1 MOGAT2 TMPRSS11D INA HCRT WNT1 CCR4 POU4F2 PPP1R17 MUC2 ADGRE1 FLT3 APOB OPCML SLC17A1 GABRB2 MYH8 VN1R1 FOXD2 ODF1 KCNB1 ADRA2A MOG GRIN2A CACNG2 DSG3 CA14 CST8 AGRP PRKCQ PON1 SEZ6L GJB3 CLEC1A ATP6V0A4 PENK MMP16 TMCC2 IL21 FGG NCAN TAGLN3 GPR15 RELN ADCY10 SLC28A2 PCYT1B PLSCR2 DNM3 CST4 HTR3B GPR32 PLPPR4 DLK1 BTNL3 ZPBP AURKC FABP7 RNF17 HUNK UPK2 SEC14L5 PRG3 TLR6 CYP1A1 SGK2 NPAS3 SLC9A2 C6 CNTN6 SLC6A12 CMKLR1 MMP27 ASIP NTN1 OR5I1 LY6H IL19 GNAO1 GABRB1 GABRG3 PSG5 CCL16 ARSF LIM2 AMOT ACSL6 CYP2B6 SCN3B TAS2R1 CCL11 CSN2 GALNT8 GDF9 KRT1 KLK8 TYRP1 DGKI STAB2 AKR1D1 CTSE PSG11 ONECUT2 SPIN2A CCN6 SLC18A1 MB OPRK1 KLHL1 SCRG1 RRH SLC28A3 ADH7 CDH9 HTN1 LGALS4 ADORA3 PTPRR LIPF HAVCR1 CLDN9 RYR3 VGF BTN1A1 KRT31 OR1F1 NNAT ADAM30 GSG1 SCN11A OTOR ADIPOQ LAIR2 NDST4 SLC6A1 KCNJ10 KIF5A CCR9 TULP1 LEFTY1 BEST2 CPN2 NOS2 PCDHGA1 RLBP1 BDKRB1 FOXH1 APOD UPK1A LY6G6C PDCD1 CYP2C19 ATP6V1G2 TTPA NPY OR2W1 CHRNA1 HSD17B3 ADAMTS6 KCNE1 HTR1F LAMB4 GCM2 ART1 MYH13 PAX2 AMELY TRPV5 MAB21L2 P2RY4 GUCY2C HHIPL2 SLC5A1 SLC10A2 CYLC1 DCC CEND1 GABRG2 IFNA16 ATP2A1 SEMA6D SPINK4 KCNIP1 OR10H3 ADCYAP1R1 MAS1 ABCG4 KRTAP1-1 PCDH17 CD5L RHAG MYH2 HOXB1 OR52A1 CA7 OR10H1 GUCY2D CCR3 GPX5 MS4A2 FOXF1 CCKBR CCR8 TNF B3GALT5 CNKSR2 TAS2R9 IFNA7 OR2H2 ITGA8 CTAGE1 CKMT2 MMP12 GPR88 CD80 KCNJ9 HRH4 NDP KCNA6 MSH4 KRT32 CHGB SPAG11A GPR35 TRPC3 GLRA2 PRSS12 CYP7B1 NTRK2 KCNH4 SIX6 CAMK2B CYSLTR2 CLDN8 TMC7 CHST5 IL22RA1 CLCA1 NEUROD4 TNN SCGB1D1 CRB1 AKAP6 DPP6 SLC24A2 KCNAB3 OR7A17 GABRA4 IVL TMEM151B PRRG3 MC5R GABRR2 SLC19A3 MUSK OR2S2 CHRNB3 ZBTB16 KERA RPRM H3C7 OPRPN CELA3A OR10C1 ADAMTS20 KCNMB2 AMPH SLN OR2C1 LRP2 PRKG2 GRIK1 GRID2 AFM ZNRF4 NTNG1 DCT ARHGEF38

Column: Table7.XLSX-Sheet1-Unnamed_11
Caption: RXRG and TNR share **7**  Click here for additional data file
Genes (657): PPEF1 RIC3 GRM3 GAST PTH1R CA4 RGSL1 CYP7B1 ARHGEF38 SLC28A3 AKAP6 PLPPR4 ADCY1 CASQ1 RHAG TMC7 OPRPN SERPINI2 FOXF1 SYT5 GRID2 CER1 CYP11B1 PCYT1B CNGA1 ALOX15B RNF17 MC3R NOS1 ADAM18 KCNAB3 CYP2C19 SEZ6L PRKACG KCNA1 PPY PSG9 TMEM151B CHRNB3 ATP4B KRT2 CLCA1 RXRG IFNA16 EPYC AMOT KLK5 HHIPL2 MYBPC1 KCNV2 MMP8 CTNND2 IFNA6 HTR2A ADAMTS6 DEFA4 BMP10 MAL SLC1A7 VEGFD KCNA6 CPB1 AURKC FXYD7 F9 ART3 FOXH1 BTNL3 KRT32 CPA2 PRSS12 CYP4A22 FLT3 CYP26A1 LPAR3 ASIC3 SLITRK3 TRPA1 TRPV5 SEMA7A IL19 CPB2 ATP1B4 FMO2 GPR12 PRKN RPRM CUBN TMCC2 OR5I1 FGF4 TMPRSS5 KCNH4 UPK2 MLANA SLC10A1 NMBR TULP1 ARSL GRIK1 SLC17A3 FGB COLEC10 TYR SLC24A2 PRL GABRA4 KRT85 SLCO1A2 SLC5A1 IVL ATP12A CELA2B TNNT3 SCGB1A1 KIF5A SCNN1G SLC34A2 KCNIP2 ADAM30 KCNK10 IFNG TRPM3 EGFL6 LIM2 SGK2 PSG5 CRYM TNN DEFA5 HEPH DPP6 LEFTY1 SLN CYP4F3 CA14 GNRH2 ADCY10 SLC6A13 DIO1 PIGR EPHA5 ACSBG2 SPTA1 PCDHGA1 CHRM5 UPK1A ASIP HAVCR1 ADRA2A GCNT4 IL21 ADAMTS20 NYX CNR2 ADAM23 STAB2 OR2W1 ADGRV1 COL11A2 SPAG6 DNM3 ART1 HTR2C GSG1 PSG2 SYNDIG1 TRPC3 PDE11A CLUL1 FRAS1 RET INA MIP UPK1B CYP2C9 BPIFA1 TTPA PENK CCR3 RPH3A SLC19A3 CRB1 FOXI1 TULP2 SCNN1D OLIG2 TMEM40 KCNE1 NR0B2 KIAA1549L PCDHB1 ATP1B2 MUC2 IL36G TAS2R4 MOGAT2 FKBP6 SEMA6D FASLG RS1 TP63 CHRNE IFNA17 C6 NPY5R PLSCR2 NCAN CALCB GRPR PPP1R17 GNAO1 SPIN2A RLBP1 ALX3 ERBB4 OR2C1 KCNJ9 HTR3B SPAM1 IL1RAPL2 CCN6 ZNF536 RELN CEND1 RRH MMP26 LAMB4 SPINK4 POU4F2 DISC1 CD160 DCT NODAL STMN4 GJD2 PRG3 PDE6A AQP8 SCN10A APOB STXBP5L KRT1 PRKCQ CKMT2 ATP6V0A4 GABRR1 SOX21 NTRK3 KLHL1 CHST8 DSG3 CYP2B6 ATP10B SLC7A9 ODAM GABRA5 TNR PZP CELA3A CNTN1 HS3ST2 GLRA2 RPGRIP1 TAGLN3 CHRNB4 KCNC1 PTPRR CCKBR CLEC1A SIX6 MEFV KCNS1 CST8 KCNJ16 STUM SPTBN5 PSG11 CLDN10 LRTM1 MMP27 HOXA6 CLDN8 MLXIPL BTN1A1 MAP2 CST4 GABRB2 CA5A SEMA3G CAMKV PCDH17 SLC6A12 SLC1A2 SYT13 TGM3 TEX15 ROS1 GPR32 KCNJ10 ODF1 BEST2 LRRN3 SEC14L5 USH1C TECTA ZNF287 PSG4 PAX3 DOC2A MAPK10 SH3TC2 GNAT3 PMP2 LY6H NME5 PRMT8 OR3A2 ATP4A SLC39A2 CMA1 SOD3 GP5 OR7C1 TRPC6 MYL1 NCAM2 CNMD CTSE PAX2 MC5R ADAM20 DPEP1 CYP17A1 IL22RA1 GPR35 SLC17A1 C8B GC AMELY INSL5 GUCY2C TP53TG5 ADH7 CXCL9 CHST1 OTOR TAS2R9 SV2C PNOC SLC6A1 CA7 CYLC1 ANK2 ZPBP TMIGD3 CHGB FCN2 PRAMEF12 CYP11A1 LRP2 FOXD2 OPCML IGFALS OR1D2 KRT31 ACSL6 RUNDC3A MPP3 TSHB ATP2A1 BEAN1 BDKRB1 OR2B2 NTN1 CNTN6 ITIH2 GABRR2 MAB21L1 PTPRZ1 LUZP2 HRG AKR1D1 CHRNA10 SERPINF2 SIRPG GABRG3 PSG6 ACSBG1 KLK8 AFM NOS2 TNF KCNMB2 SFRP4 ART4 ACKR5 CLDN9 SLC6A16 NDP SLC6A4 CADPS A4GNT VTN CNKSR2 IL13 SLC28A1 HCRTR2 SLCO1C1 KCNJ3 CCR4 PLA2G2F TBX6 KERA CA1 SLC18A1 ZNRF4 PRKG2 HCRT P2RY4 GRIN2A OR7E24 MOG REG3A TCP11 CRYGC NPPB CD5L IFNA5 CHST5 ITGA8 KCNC3 GABRB1 CHGA PROZ ADCYAP1R1 KCNB1 MOBP GJB3 LY6G6C BMP15 GAPDHS HTR6 GRM6 IFNA14 RBMY1J APCS AP3B2 SCGB1D1 FRMPD1 REG1B GAD2 DLK1 CYP2A7 OR52A1 TMPRSS11D DLGAP2 RNF186 MS4A2 SLC17A6 KIR3DL2 HSD17B3 MYH7 CCL11 SLC28A2 OR2H2 PLPPR1 HTN1 IFNA4 NPAS3 GALNT8 GCM2 MC2R PDCD1 GUCY2D SYP VGF ATP1A2 PGLYRP4 AGTR2 B3GALT5 MB MADCAM1 OR2F2 NPAP1 SPAG11A NDST4 RASL10A CACNG2 CCR8 MTTP CTAGE1 LAIR2 GRIA4 SLC9A2 NEUROD4 IFNA7 NNAT PON1 OR7A17 MT3 LHB GPR15 OR1F1 MAB21L2 CTRB2 NTRK2 CNGB3 NR1H4 HRH4 ONECUT2 IL36A NRXN1 PI15 ADIPOQ TMPRSS11E GAP43 TUBB4A CDH9 CPN1 GNRHR AGRP SERPINA4 CRHR2 SH3GL3 PDE1C SYNGR4 LIPF CSN2 OR10C1 NPY SLC4A4 CCR9 DGKI GP2 OR2B6 ENTPD3 CYLC2 MUSK SLC12A5 CARTPT CLDN14 MMP16 RIMS2 GPX5 TM4SF5 CPN2 NEUROD6 GDF9 CNNM1 CYSLTR2 CD1A IL1RAPL1 SAG TAS2R16 SCRG1 APOD PAX1 CILP MPZ ADORA1 MEP1B MSH4 ATRNL1 GLRA1 INHA FLRT1 LY6G6D NR0B1 CHRNA9 SH2D3C PPP2R2B RGS7 CMKLR1 TYRP1 CHRNA1 SCN3B MYH8 SLC17A4 ATP6V1G2 MAS1 SCN11A WNT1 CD226 PRRG3 TMPRSS15 KCNIP1 HOXB1 SYCP1 CHIA KRTAP1-1 DCC MCF2 POU4F1 TMEM35A TAS2R1 ASB12 CXCL10 MYL2 ABCG4 OR10H3 ADGRE1 ADTRP PNLIP LGALS4 TG CHRM2 CAPN9 RYR3 AOC2 INSL4 NPPA TACR3 TLR6 CYP1A1 CALB1 CDH8 MS4A12 OPRK1 SLC10A2 ICAM5 LCN1 CD80 GPR75 IFNA10 NPY2R MOS NEUROD2 CYP2C18 DCX NDST3 GML AMPH ARSF NTNG1 MYH13 OR10H1 PLAC1 GABRA2 GABRG2 TAAR2 VN1R1 FABP7 CAMK2B HUNK PIK3C2G ZBTB16 GPR88 MYH2 CRTAC1 PHOX2B ADCYAP1 GNG3 FGG BMP3 MYO1A IL12B

Column: Table4.XLSX-Sheet1-Unnamed_9; Table4.XLSX-Sheet1-Unnamed_11
Caption: disorders”; Supplementary Table 3 and several relevant GO annotations (e.g., “Synaptic transmission”; Supplementary Table **4**)  Click here for additional data file
Genes (8): MEF2C CSGALNACT1 SNCA HEY1 KCNJ2 PMP22 TNFAIP6 BCHE

Column: Table1.XLSX-Sheet1-Unnamed_6
Caption: the seven available elevated zero maze traits, QTL were consistently found on distal chromosome **1**  Click here for additional data file
Genes (240): TIPRL MGST3 NME7 USF1 ABL2 DDR2 FCER1G TBCA ZBED3 PRDX6 MRPS14 KCNJ9 APCS MBLAC2 OR10J5 GPA33 SPATA9 NCSTN ADAMTS4 SUCO FCRLA MTX3 ACBD6 CEP350 LY9 FMO2 IGSF9 CD244 KIAA0825 SFT2D2 CD84 SELP POU2F1 SOAT1 NIT1 CAST UFC1 B4GALT3 RFESD ZBTB37 NOS1AP SLC19A2 ITLN1 RC3H1 SDHC LYSMD3 F2RL1 JMY ARSK PPOX DPT IER5 TOR1AIP2 ATF6 DCAF8 TOMM40L TMEM161B COPA LHFPL2 TNFSF18 FCGR3A ARSB OR10J1 CMYA5 MEF2C PDE8B SKIC3 TRIP13 SDHA NKD2 OLFML2B SLAMF8 SELE ARHGAP30 TNFSF4 BRD9 S100Z XCL1 RHOBTB3 FMO3 F11R AGGF1 NR2F1 GPR150 MYOC FMO4 FMO1 GLRX POGK C1orf105 BLZF1 DARS2 FCGR2A ILDR2 PIGC SEC16B PCSK1 HSPG2 PEA15 NECTIN4 ANKRD45 F5 MR1 NR1I3 METTL18 FCRL6 ZNF678 USP21 AP3B1 AHRR SCYL3 SLAMF7 OTP TNR SERPINC1 KLHL20 POLR3G SH2D1B RGS4 COP1 AXDND1 PFDN2 ASTN1 PEX19 SLAMF1 PRRC2C DUSP12 CREG1 CASQ1 RABGAP1L RXRG MAEL LRRC52 CRP ADGRV1 TEX35 ATP1B1 IGSF8 SLAMF9 CEP72 SLF1 SLAMF6 MPC2 BRINP2 UCK2 DNM3 ATP1A4 FCER1A CD247 ARB2A ANGPTL1 BHMT2 TADA1 ADCY10 QSOX1 KCNJ10 TSTD1 ACKR1 VSIG8 CCDC181 DEDD FCRLB CRHBP RCSD1 LHX4 CACNA1E NPHS2 TENT2 CACYBP ZDHHC11 FAM20B FAM81B HOMER1 ALDH9A1 MPZ RALGPS2 UHMK1 EXOC3 WDR41 SLC9A3 PDCD6 DMGDH TOR1AIP1 FAM78B VAMP4 ARRDC3 PBX1 FASLG CD48 MROH9 MPZL1 ELL2 KIFAP3 NHLH1 ERAP1 SLC12A7 APOA2 DUSP23 TPPP GORAB FCGR2B LMX1A ATP1A2 POU5F2 SELL HSD17B7 BHMT GPR161 RASAL2 TNN TBX19 KIAA1614 UAP1 CADM3 DCAF6 METTL13 TAGLN2 PCP4L1 NDUFS2 PIGM PAPPA2 CCDC127 RGS5 CFAP45 TMCO1 FAM163A XPR1 TOR3A NUF2 STX6 LRRC14B CETN3 NTMT2 CENPL KIAA0040 KLHDC9 MCTP1 TDRD5 SCAMP1 VANGL2

Column: Table6.XLSX-Sheet1-Unnamed_8
Caption: are highly relevant to neuropsychiatric disorders (e.g., “Substance-related disorders” and “Mental disorders”; Supplementary Table **6**)  Click here for additional data file
Genes (156): PRKN NPY2R TACR3 MS4A2 DPP6 NCAN CYP2C19 ADCYAP1R1 PHOX2B MEFV SLC6A1 TG VGF SLC18A1 NDP ADRA2A CNTN6 ACSL6 BHMT ADCYAP1 DLK1 GABRR2 ADH1A PDCD1 NPPA CHRNA1 HTR2C POM121L2 KLHL1 IFNG CHRM2 MOBP FASLG NCAM2 EFHC2 SULT4A1 NRXN1 CCR3 ARHGEF38 FCN2 APOB IL12B NOS1 GAD2 CD226 CHRNB4 DOC2A TAGLN3 MOG RBFOX1 TNR PRL GABRG2 GRIA4 NTRK3 COL11A2 CACNG2 CHRNE GRIK1 CTRC CRHR2 NPY CHRNB3 TAS2R16 NEUROD2 HAVCR1 OLIG2 KIR3DL2 GRIN2B SLC1A2 APOD KIF5A TNF SCGB1A1 SLC6A13 GRM6 GRPR CRYM CHRM5 HTR1F DISC1 NTRK2 SLC17A6 CALCB CYP1A1 GLRA2 MAP2 CHGB RELN MMP8 IL13 NPY5R HTR2A OPRK1 CYP11A1 GABRR1 NEUROD4 GABRB2 GABRB1 SLC6A4 CYP2B6 DAO GSTA1 PNOC HCRTR2 GABRA4 CHRNA10 DCX ERBB4 IL1RAPL1 CCL11 GRM3 MMP12 CYP17A1 HTR3B AGRP NTNG1 ROS1 SLC1A7 GABRQ CYP2C9 ADH7 HSD17B3 PON1 GRIN2A SOD3 SYP IL21 MC3R GABRA2 TDO2 CCKBR GABRA5 CARTPT TLR6 GABRG3 NOS2 FGB ADIPOQ CHIA HTR6 SLC6A12 PENK IL19 GC MLXIPL HCRT CNR2 SLC17A3 PDE11A RET NPAS3 CMA1 ADH6 PHKG1 IL1RAPL2

Column: Table6.XLSX-Sheet1-Unnamed_10
Caption: are highly relevant to neuropsychiatric disorders (e.g., “Substance-related disorders” and “Mental disorders”; Supplementary Table **6**)  Click here for additional data file
Genes (152): SLC6A13 SLC6A12 SLC1A2 HTR2C GABRA5 CHIA GAD2 ROS1 PDE11A SULT4A1 PRL TDO2 NRXN1 ACSL6 CCR3 CHRM2 CNR2 CTRC GABRR1 HTR6 CHRNA1 MLXIPL FGB GABRB1 SLC1A7 NOS1 MC3R CCKBR EFHC2 OPRK1 CHRM5 SYP SLC17A3 CYP2C19 CYP17A1 CNTN6 MEFV CMA1 NPAS3 MOG CYP2B6 POM121L2 PENK HCRTR2 PNOC KIF5A PHOX2B ADH6 NCAM2 GABRA2 CHRNE DPP6 MOBP NTRK3 FCN2 CYP2C9 NEUROD4 IL21 CYP11A1 FASLG DCX ADH7 CD226 KLHL1 COL11A2 IL13 PHKG1 TLR6 DISC1 PRKN GABRR2 HTR3B HTR2A SOD3 SLC17A6 ERBB4 DLK1 CARTPT TACR3 NPY ARHGEF38 NPPA IFNG CHRNB3 GRIK1 RELN IL1RAPL2 NTRK2 CHRNA10 MAP2 TNF OLIG2 HSD17B3 NPY5R TG GRM3 APOB APOD GRIA4 MS4A2 ADH1A NCAN CACNG2 GABRG2 ADCYAP1R1 DOC2A GRPR SLC18A1 TNR TAS2R16 IL1RAPL1 GRIN2A KIR3DL2 GABRA4 IL19 AGRP GRM6 SCGB1A1 CRYM CHGB HCRT CYP1A1 BHMT SLC6A4 TAGLN3 GABRG3 NDP HAVCR1 PDCD1 CALCB NOS2 GSTA1 PON1 GLRA2 SLC6A1 DAO GC VGF CCL11 ADRA2A NEUROD2 IL12B NPY2R ADIPOQ ADCYAP1 CRHR2 RBFOX1 NTNG1 MMP8 GABRB2 CHRNB4 RET

Column: Table5.XLSX-Sheet1-Unnamed_1
Caption: RXRG and TNR share 797 commonly coexpressed genes (Supplementary Table **5**)  Click here for additional data file
Genes (781): LAIR2 CYP1A1 ERBB4 LUZP2 ATXN3L HTN1 NSUN7 RNF17 CASQ1 CCKBR ATP12A CD160 GC CATSPERZ NPY2R SOX21 SCN10A ONECUT2 SIX6 MLANA H3C7 PSG5 IL22RA1 HCRTR2 PRG3 SAG ATP1A2 ADAM23 RYR3 SPAG6 GAP43 NMBR HMHB1 PTPRZ1 EFR3B CNGA1 PHOX2B FRAS1 ZNF280A HCRT RNF186 UPK2 HHIPL2 LRTM1 CFAP74 PAX3 TSPOAP1 SLC12A5 PLSCR2 REG3A MS4A12 PROZ TULP1 MYH2 CCR3 CLCA1 SCRG1 DGKI GCNT4 LY6G6D ANKRD34C MYO1A CLUL1 UTY MYH15 APOB DAO KCNS1 LIPF KRTAP1-1 ADIPOQ KCNAB3 GJB3 PSG6 CUBN ROS1 CNGB3 LGALS13 ZNF717 CTAGE1 SEZ6L LMO3 TRIM48 HTR2C ADAMTS6 EGFL6 FCN2 LEFTY1 CPB1 MOG MC2R CYP11A1 NAA11 GNRHR RPRM ELAVL4 KCNC3 HS3ST2 KRT85 DOC2A LRRN3 SH3GL3 LUZP4 CARTPT RBMXL2 DNASE1L3 TMPRSS15 TNF SLITRK3 CHGB ATP10B DCT SPTBN5 CCN6 DLGAP2 CA4 NEUROD2 USP29 LPAR3 MOS PIP5K1B ARSF RNF39 TBX6 ADCYAP1R1 IFNA14 CHRNB3 IL21 AOC2 OR2W1 PLPPR4 PPP1R17 APOBEC2 TAS2R4 RIMS2 GABRA2 RPH3A SPAM1 MAGEC1 PMP2 MYL10 PTPRR GNAO1 FABP7 GP2 MAL SLC17A4 BHLHE40 DEFA5 CST8 KLHDC8A TYRP1 VGF RPGRIP1 ACSBG2 PIGR LMO1 MS4A2 CHST1 ADCY1 TULP2 LHB BCO1 CHST8 LY6G6C SLC39A2 ART1 CCNP PSG11 NTRK3 ALOX15B FOXI1 SERPINB10 CNR2 TEX15 SLC18A1 PTH1R SYP C8B GRIA4 CLDN14 GABRQ B3GALT5 PCYT1B ZNRF4 CSN2 KLK8 KRT35 GABRA5 CMKLR1 PRSS50 ADGRE1 AMELY PEG3 CHIA KIF1A SCN11A RUNDC3A BMP3 CHRNB4 GRM6 POM121L2 USH1C HOXA6 SLC6A16 CHRM2 PRMT8 GSG1 OPRK1 ADCY10 MOGAT2 ODF1 MB MYH7 GALNT8 AMOT ACSM5 TYR PRODH2 DLK1 OLIG2 CD1A CCZ1 DCC MMP16 PRUNE2 NR0B2 AMPH PRKG2 OR2H2 BTN1A1 KIAA1549L TGM3 PDE6A KCNJ10 AFM TSKS CCR4 ADH1A SLC5A1 NDST3 MLXIPL FOXF1 IL1RAPL1 BMP15 IL12B CD80 ALX3 OPRPN TCP11 AP3B2 FOXH1 LGALS14 GNAT3 CYSLTR2 ENTPD3 SLC28A2 IFNA6 NCAM2 HTR6 INSL4 CHRNE KRT38 SLCO1C1 PAX2 CHRNA10 RELN KRT2 SLC28A3 TRPA1 ASB12 CRCT1 OR7C1 SLC34A2 TUBAL3 P2RY4 PGLYRP4 PCDHGA1 HUNK CALCB SERPINF2 GRIK1 MSH4 ADORA3 MAGEC3 ATP1B4 NNAT PCDH17 CAMKV NME5 TRPC6 AMPD1 SLC6A12 MADCAM1 GUCY2C EFHC2 HSD17B3 PHYHIP PRKACG PRL SYCP1 SCN3B PSG2 PRDM5 INHA CYP7B1 NRXN1 IFNG SH3TC2 ADAM18 LIM2 LRP2 GML CTRC SLN IFNA4 CYP26A1 KCNE1 ZMYND10 GABRR2 RS1 GPR12 OR1D2 NTN1 TTPA CCDC7 IL36G PLAC1 CTSE CRYGC WNT1 NR1H4 FKBP6 CER1 EPCIP SLC10A1 GSTA1 MAB21L1 NDP CYP4F3 SERPINA4 GABRB2 GAPDHS SLC7A9 STUM HEPH DPP6 BHMT PENK CA7 GCM2 SCNN1D ADAM20 PON1 GAST ZNF287 CPA2 CDH8 MYL2 MYH13 SLC17A3 IFNA10 MMP26 MEFV OR7A17 FGG GBA3 MCF2 GRIN2B DISC1 KRT1 SV2C C1orf105 ALOXE3 UBQLN3 HRG ADCYAP1 OR10H3 MAS1 ACSBG1 KCNK10 PRRG3 F9 ARSL STXBP5L SYT5 IFNA17 CYP2C18 TRPV5 KCNJ3 MIP SSX3 PYHIN1 LGALS4 SLC1A2 MUC2 KCNB1 KCNV2 SLC9A2 GNRH2 SLC6A1 TMC7 HAO1 CYLC1 NCAN KCNIP1 GUCY2D DPEP1 FSCN3 CAPN9 CKMT2 AGRP SIRPG IL13 SERPINI2 SLCO1A2 OR3A2 NPPA KLK5 ADH6 ACKR5 MAPK10 ITIH2 RLBP1 GP5 GPR88 IFNA7 POU4F2 FLT3 SPINK4 ATP6V1G2 IVL NYX MAGEA8 RBFOX1 GPR75 TSHB APCS CLEC1A SEC14L5 ATP2A1 ADRA2A ZNF132 OR2B2 RGSL1 NOS1 TACR3 STMN4 TEX13B GAD2 GDF9 COLEC10 TM4SF5 PNOC CD226 CHST5 CTRB2 CYP2A7 SLC6A4 FLRT1 CCL16 PPP1R14D DEFA4 TMEM40 ASIC3 CA5A MMP27 SULT2B1 SYNGR4 TNR TMPRSS5 PSG4 SGK2 BEAN1 GLRA1 GABRA4 HOXB1 SLC4A4 CRTAC1 DEFB126 PLPPR1 ZNF646 SEMA6D FAM184A MT3 PRAMEF12 CA1 MPPED1 NOS2 MEP1B MYL1 SLC28A1 SULT1B1 PDE11A LY6H OR2S2 IFNA16 ATRNL1 PAX1 KRT37 CYP2C19 KRT31 SPAG11A NPY CHRNA1 FXYD7 KCNIP2 PDHA2 SLC10A2 MPZ GABRB1 ATP4A OR2C1 PPY FRMPD1 KIF5A DNM3 NEUROD4 LDHAL6B MMP8 PDZRN4 MPP3 LAMB4 CNTN1 MC3R AKR1D1 LCN1 ADAM30 INA CCR8 UPK1A SLC6A13 ADH7 GPR35 ADAMTS20 CYP2B6 PRPS1L1 PI15 CALB1 CRYM ADTRP IL19 HTR3B SLC1A7 MOBP IRGC FGF4 CA14 EPYC SYT13 TP53TG5 DIO1 VN1R1 CPN2 HAL GRM3 GRID2 ICAM5 OTOR SPIN2A GRIN2A KCNH4 ADGRV1 RASL10A RXRG RFPL2 MMP12 CHGA TMEM151B CEND1 KRT32 BEST2 SCGB1A1 NR0B1 TRPM3 CLDN9 TMPRSS11E IFNA5 HRH4 TAGLN3 UPK1B KCNMB2 CNTN6 GPR32 KERA SLC19A3 SULT4A1 KCNC1 CST4 CRNN PDE1C C6 CPB2 OR10H1 CMA1 SLC17A1 RBMY1J COL11A2 APOD TMEM35A A4GNT CNKSR2 CD5L CYP17A1 GABRG3 CXCL9 MAP2 CDH9 CRHR2 FGB GLRA2 AURKC NPAP1 HDC A1CF SMIM2 INSL5 KCNJ16 NPY5R TNNT3 MYH8 CELA3A CYP2C9 BMP10 CTNND2 TG PPEF1 KCNJ9 SFRP4 CHRNA9 CETN1 ZFY PZP GRPR CLDN10 STAB2 CYLC2 PHKG1 OR2B6 DCX ODAM DRC11 SEBOX TAS2R1 MUSK TDO2 HAVCR1 BDKRB1 OR1F1 GJD2 DSG3 EPHA5 TRPC3 ATP1B2 HTR1F IL36A BTNL3 FASLG POU4F1 HECW1 MTTP GK2 CRB1 IGFALS PLA2G2F GPR15 RIC3 MAGEB2 PPP2R2B L1TD1 FOXD2 RHAG TAAR2 MC5R CD177 GNG3 GABRG2 KLHL1 TAS2R9 SCNN1G ZFR2 NPPB ITGA8 CPN1 RRH OR7E24 RGS7 AQP8 CADPS CLDN8 ZKSCAN8 ASIP SLC24A2 REG1B CNMD SOD3 SH2D3C AKAP6 HAO2 CACNG2 CELA2B SPTA1 ZNF536 NTNG1 ACSL6 OR52A1 VEGFD SEMA7A GDF10 ASCL3 ZPBP HTR2A IL1RAPL2 TUBB4A MYOZ1 TAS2R16 ATP6V0A4 ATP4B ZBTB16 APOBEC1 CNNM1 CYP11B1 KCNA6 OR10C1 PDCD1 GPX5 MYBPC1 ETNPPL PIK3C2G TMPRSS11D ABCG4 AGTR2 NEUROD6 OR5I1 ART4 CCL11 TLR6 NDST4 ACTN3 TP63 FMO2 TMCC2 HSPB6 NTRK2 KHDRBS2 TECTA PRSS12 OPCML PNLIP MIA2 PRKN KCNA1 SEMA3G RET MAB21L2 ARHGEF38 TNN KRT24 SLC17A6 SCGB1D1 PDZD7 ADORA1 CAMK2B CCR9 BPIFA1 KIR3DL2 CYP4A22 PRKCQ ANK2 PCDHB1 EPS8L3 PSG9 CHRM5 SYNDIG1 ART3 CILP GABRR1 CXCL10 NPAS3 OR2F2 NODAL

Column: Table9.XLSX-Sheet1-Unnamed_8
Caption: Click here for additional data file
Genes (144): SLCO1A2 ATP1B2 NPY5R GRIN2B SLC7A9 TRPC3 KCNA6 PPY CCKBR KCNK10 ATP2A1 CAMK2B CRHR2 GLRA2 GRIN2A OR2F2 CALCB CMA1 FGB ADORA1 ADCY1 RGS7 WNT1 MC5R PRKACG ADORA3 SLC34A2 OR2S2 ATP6V1G2 GJD2 CXCL10 GLRA1 LPAR3 HTR2A ATP4A CACNG2 GNAT3 ATP6V0A4 GABRB1 GRIK1 ABCG4 SLC6A13 CCR9 PTH1R SLC17A6 GNAO1 KCNMB2 SLC24A2 OR2B6 CYSLTR2 SLC4A4 BDKRB1 ADCYAP1 OR7C1 OR10H3 ADRA2A MC3R OR2W1 ADCYAP1R1 SLC6A12 TRPC6 HRH4 SLC12A5 GABRR1 SLCO1C1 KCNC3 CXCL9 HTR3B LHB PNOC HEPH GRM3 TACR3 KCNV2 GABRG2 GNG3 DGKI OR52A1 CCL11 HTR1F CCR4 PENK HTR6 SLC1A7 OR7A17 FGG OR2H2 OR2B2 SLC9A2 ITGA8 OR5I1 NMBR KCNH4 OR10C1 OR2C1 KCNA1 KCNB1 SLC28A1 CCR3 PRKCQ P2RY4 OPRK1 SLC17A1 SLC39A2 GNRHR PDE11A AGTR2 SLC28A2 SLC28A3 OR7E24 MC2R SLC5A1 ATP12A GABRB2 MLXIPL ATP1A2 CCL16 KCNC1 HCRTR2 GRPR HCRT GRM6 CNR2 GABRG3 RHAG GNRH2 GABRR2 OR10H1 NTRK2 KCNS1 CHRM2 NPY OR1F1 TSHB ATP4B HTR2C SLC1A2 OR1D2 NPY2R SLC18A1 SLC6A1 CHRM5 OR3A2 CER1

Column: Table9.XLSX-Sheet1-Unnamed_10
Caption: Click here for additional data file
Genes (140): LPAR3 OR10H3 OR7C1 SLC9A2 OR2W1 TMIGD3 GNAO1 GRM6 SLC1A2 SLC18A1 PTH1R P2RY4 GRM3 ATP2A1 ITGA8 SLC39A2 GJD2 PENK OPRK1 FGB SLC28A3 KCNA6 SLC4A4 TRPC3 ATP4B NMBR PNOC CCR4 SLC28A1 CACNG2 GABRR1 CAMK2B ATP6V0A4 SLC6A12 AGTR2 GNRH2 HCRTR2 SLC6A13 CHRM2 SLC17A6 KCNA1 CCKBR ATP6V1G2 PRKCQ HTR2A OR52A1 NPY5R LHB GNG3 SLCO1C1 HEPH PDE11A CALCB CNR2 CMA1 HTR3B OR10C1 SLC28A2 ATP1A2 CCR9 DGKI HTR6 MC5R OR2H2 MC2R OR3A2 OR5I1 KCNC3 NTRK2 WNT1 GLRA2 PPY SLCO1A2 GABRR2 GABRB1 ADCYAP1R1 GRIK1 OR2F2 NPY2R ATP1B2 GABRG3 SLC17A1 CHRM5 RGS7 CXCL10 TRPC6 OR2B2 OR10H1 ATP4A OR7A17 ABCG4 GNRHR CRHR2 NPY HTR2C GLRA1 GNAT3 FGG GABRG2 ADRA2A CCL11 GRPR OR7E24 KCNV2 MLXIPL SLC12A5 ADCYAP1 KCNH4 CCR3 SLC7A9 ATP12A TACR3 MC3R KCNMB2 BDKRB1 PRKACG ADCY1 CXCL9 RHAG HCRT KCNC1 KCNS1 SLC34A2 SLC6A1 KCNB1 OR1F1 CYSLTR2 HRH4 KCNK10 TSHB OR1D2 GABRB2 CER1 ADORA1 OR2B6 GRIN2A SLC24A2 OR2C1 SLC1A7 SLC5A1

Column: Table3.XLSX-Sheet1-Unnamed_8; Table3.XLSX-Sheet1-Unnamed_10
Caption: to influence BD. CMYA5 had no commonly coexpressed genes. However, MCTP1 and RXRG have 1**3**  Click here for additional data file
Genes (6): F13A1 PDE4B KCNJ2 BCHE PMP22 SNCA

Column: Table8.XLSX-Sheet1-Unnamed_8
Caption: as other calcium-related genes are associated with BD, such as CACNA1C (Ferreira et al., 200**8**)  Click here for additional data file
Genes (184): CNR2 CHRNA1 AKR1D1 LDHAL6B ACSL6 CHRNB3 CHRM5 SLCO1A2 CCR9 DCT CPB2 GABRQ CYP2C19 SLC5A1 GABRA5 GRIA4 CELA3A GABRA4 ATP1B2 ADORA1 SLC10A2 ADORA3 CYP2C18 CXCL10 CXCL9 ATP1A2 GABRR2 MAPK10 CCR4 NR1H4 CYP2C9 BCO1 VEGFD HTR2C GCNT4 GRIK1 P2RY4 GABRA2 PRODH2 IL19 ERBB4 PHKG1 HAL PDHA2 CAMK2B IFNA5 CHRM2 SLC4A4 BHMT TSHB CYSLTR2 CCR8 HAO1 GAD2 B3GALT5 ADCY1 ATP4A CYP11B1 PON1 IL22RA1 DAO HSD17B3 ATP6V0A4 NDST4 CCR3 MC3R KCNK10 TNF TYR NOS1 CELA2B CCKBR LIPF GALNT8 CYP4A22 IFNG NPY5R HTR1F KCNJ10 ADH6 CYP17A1 ATP6V1G2 CYP2A7 NR0B2 PIP5K1B CPA2 CRHR2 FASLG GAPDHS MC5R IFNA14 PNLIP HRH4 GRM6 CD80 SPAM1 PIK3C2G CYP2B6 NDST3 CPB1 IFNA7 TYRP1 HCRTR2 GABRG3 TLR6 PLA2G2F GLRA2 PTH1R ADH7 ADH1A ADRA2A PCYT1B GRIN2A CKMT2 GABRR1 IL21 PRL AQP8 GABRG2 IFNA4 HTR2A RYR3 GK2 GABRB2 CYP11A1 ATP2A1 GRM3 CYP26A1 AMPD1 DGKI ADCYAP1R1 PRKACG AOC2 GNRHR CLCA1 CHRNE LHB FLT3 GPR35 IL12B IL13 KCNJ16 MAS1 GAST NMBR ATP1B4 HDC CYP1A1 GABRB1 ALOX15B BDKRB1 CCL11 OPRK1 GRIN2B LPAR3 CHRNB4 CHRNA9 NME5 PDE1C CCL16 CHRNA10 ATP4B NPY2R TDO2 SLC10A1 HAO2 ACSBG2 AGTR2 GRID2 IFNA17 ACSM5 GRPR IFNA16 IFNA10 PRPS1L1 IFNA6 HTR6 NOS2 MC2R TAAR2 TACR3 TG CYP4F3 GLRA1

Column: Table8.XLSX-Sheet1-Unnamed_10
Caption: as other calcium-related genes are associated with BD, such as CACNA1C (Ferreira et al., 200**8**)  Click here for additional data file
Genes (180): GRIK1 IL12B RYR3 DAO BDKRB1 CCR8 HTR2C GABRA5 CYP2C9 SLC10A1 CHRNA1 HAO1 CYP26A1 HTR2A AQP8 PHKG1 LPAR3 ACSBG2 TAAR2 CYP2C19 DGKI GRIN2A CPA2 PLA2G2F AKR1D1 GABRB1 GABRR1 CYP17A1 PDHA2 SLC10A2 GABRA2 GAPDHS BCO1 OPRK1 CYP4F3 CYP1A1 ADH6 IL21 PON1 MAS1 NPY2R GABRR2 GRIA4 GABRA4 AMPD1 NDST4 ATP1A2 ATP4A CLCA1 PRPS1L1 FLT3 VEGFD MC2R NR0B2 TDO2 PRODH2 ACSM5 CD80 KCNK10 TMIGD3 CHRNB3 CKMT2 ADCY1 CAMK2B GALNT8 CYP2A7 MC3R LHB CHRM5 PIK3C2G ADCYAP1R1 SLCO1A2 ADRA2A IFNA16 NMBR NOS1 CYP11B1 IFNG AGTR2 P2RY4 ALOX15B SPAM1 KCNJ10 HAL CELA2B ATP2A1 TNF PIP5K1B GPR35 HRH4 FASLG GLRA2 CHRM2 CXCL10 CYP4A22 CPB2 IFNA10 TSHB TYR GRPR ATP4B ADH1A TYRP1 HSD17B3 PDE1C ACSL6 CCL11 CHRNA10 CHRNA9 SLC4A4 PNLIP HDC TG CYSLTR2 LDHAL6B ATP1B4 CPB1 PRKACG CELA3A NME5 IFNA6 ERBB4 CCR4 GAD2 NOS2 AOC2 NPY5R IL22RA1 GRM3 LIPF TLR6 BHMT HAO2 GRM6 CXCL9 CRHR2 CHRNB4 ATP6V0A4 GNRHR CCR3 NDST3 ATP6V1G2 IFNA5 HTR6 ADORA1 PTH1R GAST GABRG2 CYP2C18 CCKBR GABRB2 HCRTR2 ATP1B2 GCNT4 SLC5A1 IFNA17 IL13 B3GALT5 MC5R TACR3 IL19 CYP11A1 CNR2 PCYT1B IFNA7 ADH7 PRL KCNJ16 GRID2 GLRA1 DCT NR1H4 IFNA14 GK2 MAPK10 CYP2B6 CCR9 GABRG3 IFNA4 CHRNE
